Source: Rummagene, which extracts columns of genes from supplementary tables. Genes are given as human symbols even where the study used another organism, and not in the table's order.

Genes (13): GAPDH, FOSL2, CDK6, LYST, CDC42EP3, APC, CDK4, TCF7L2, CCNA1, CDH1, CDK1, ITSN1, CDK2
Column: ANA-79-826-s001.docx-2-Genes
Caption: Additional supporting information can be found in the online version of this article  Click here for additional data file

Paper: PMC5084783
